Paper: PMC8252799
Source: Rummagene, which extracts columns of genes from supplementary tables. Genes are given as human symbols even where the study used another organism, and not in the table's order.

Column: PS-77-3273-s006.docx-0-Reference_sequence
Caption: Rica, respectively. The list of the codons for each substitution is summarized in Table **S5**  Table S5. Substitutions in the Pseudocercospora fijiensis CYP51 protein. The position of the reference codon, the reference sequence and the mutations in the Pfcyp51 gene are indicated  Click here for additional data file
Genes (10): CGA, GLS, GCG, TAT, GCA, GLYAT, QPCT, CAT, ATM, GGCT
